Source: Rummagene, which extracts columns of genes from supplementary tables. Genes are given as human symbols even where the study used another organism, and not in the table's order.

Genes (8): ADIPOQ, ALPL, BGLAP, COL1A1, FABP4, GAPDH, LEP, SPP1
Column: v1.xml-Table_1-Gene

Paper: PMC3765027
